Paper: PMC10883245
Gene lists read by software from the paper's tables and supplementary files (Rummagene). Names were converted to human gene symbols, whatever the organism studied; row order is not kept.

Column: CTM2-14-e1591-s007.docx-1-Antibody
Genes (10): FOXO1, AKT1, CD9, PDCD6IP, ABCA1, TSG101, RAC1, DOCK7, HSPA1A, CD63

Column: CTM2-14-e1591-s007.docx-2-Name
Genes (14): IL10, ABCA1, MRC1, CD80, RPL13A, DOCK7, GAPDH, APOH, APOB, NOS2, CD86, APOA4, ARG1, APOC1
